Paper: PMC11184886
Source: Rummagene, which extracts columns of genes from supplementary tables. Genes are given as human symbols even where the study used another organism, and not in the table's order.

Column: 13287_2024_3793_MOESM1_ESM.docx-0-Gene_Symbol
Genes (13): SOX9 STAT2 STAT3 TFAM PECAM1 STAT1 JAK3 JAK2 GAPDH FGF2 CDH5 VEGFA JAK1
